Paper: PMC13800480
Source: Rummagene, which extracts columns of genes from supplementary tables. Genes are given as human symbols even where the study used another organism, and not in the table's order.

Column: v1.xml-Table_1-Human_CYP
Genes (11): CYP1A1, CYP1A2, CYP2A6, CYP2B6, CYP2C19, CYP2C8, CYP2C9, CYP2D6, CYP2E1, CYP2J2, CYP3A4

Column: v1.xml-Table_4-Human_UGTs
Genes (10): UGT1A1, UGT1A10, UGT1A3, UGT1A4, UGT1A6, UGT1A9, UGT2B10, UGT2B15, UGT2B17, UGT2B7
